Paper: PMC12824646
Source: Rummagene, which extracts columns of genes from supplementary tables. Genes are given as human symbols even where the study used another organism, and not in the table's order.

Column: mgen-12-01600-s001.pdf-2-C2
Genes (6): C3 C7 C6 C5 C4A C2
